Paper: PMC12495022
Gene lists read by software from the paper's tables and supplementary files (Rummagene). Names were converted to human gene symbols, whatever the organism studied; row order is not kept.

Column: 41467_2025_63876_MOESM9_ESM.xlsx-Data_7_LEMD3-modulated_genes-Unnamed_1
Genes (139): ABTB1, ACAD11, ACADSB, ACCSL, ACTA2, ADGRB1, AHRR, ALPL, ANK3, ANTXR1, ARC, ASB2, ASPH, ATG16L2, ATOSA, ATP5MC2, ATXN1, AUH, BCOR, BDH1, BMF, BTLA, CACNA1C, CAMK2G, CAMKMT, CAVIN2, CCDC89, CCDC91, CCDC92, CD37, CEMIP2, CERK, CIC, CIMAP1C, CIMIP5, CLDN19, CMKLR1, CNN1, COL4A1, DHRS3, DKK3, DLG2, DPP3, DUSP1, ECE1, EFHC1, EGR1, EPM2A, ERICH4, FAM174A, FHL2, FOXN3, FREM1, FRS3, FUZ, FZD1, GARRE1, GCNT2, GMPR, GRIP2, GSDME, HAP1, HCN4, HSD17B1, IER5, IL17B, IL17RD, ITGB1BP2, JAKMIP1, KCNH2, KIF1B, KIF3C, LBH, LDB3, LDLRAD4, LHX4, LMCD1, LMOD1, LPP, LRMDA, LY86, MAP7D1, MIDEAS, MITF, MTSS2, MXD4, MYH11, MYH14, MYL7, MYLK3, MYOM1, NF2, NFE2L1, NRP2, NYX, PADI2, PARD3B, PBXIP1, PCDHGC5, PLEKHG2, POLL, PPP1R3C, PRSS23, PTGFR, PTPRN2, RFTN1, ROPN1L, ROR2, RPS6KA5, RUNX1, RXFP2, SCRN1, SDK2, SDSL, SEMA3B, SERPINE2, SESN3, SGCG, SLC27A1, SLC8A1, SNX19, SOX6, SRF, ST6GAL1, STS, TAGLN, THBS2, TMIE, TNNC2, TNNT3, TP53INP2, TPM2, TTC7B, UBXN6, USE1, VASH2, XDH, ZC3H10, ZNF608

Column: 41467_2025_63876_MOESM12_ESM.xlsx-Data_10_SNPs_from_GWAS_catalog-MAPPED_GENE
Genes (8): ATG16L2, CCDC92, COL4A1, HCN4, LMOD1, MITF, MYH11, SOX6
